Paper: PMC12221336
Gene lists read by software from the paper's tables and supplementary files (Rummagene). Names were converted to human gene symbols, whatever the organism studied; row order is not kept.

Column: EMI4-17-e70117.nxml-TABLE_1-Unnamed_0
Genes (5): KRT5 KRT4 KRT3 KRT1 KRT7
